Paper: PMC11696374
Source: Rummagene, which extracts columns of genes from supplementary tables. Genes are given as human symbols even where the study used another organism, and not in the table's order.

Column: 41467_2024_55522_MOESM14_ESM.xlsx-Source_Data-3d-Unnamed_0
Genes (5): DNMT1, EMX1, FXN, GRIN2B, TRDMT1
